Gene lists read by software from the paper's tables and supplementary files (Rummagene). Names were converted to human gene symbols, whatever the organism studied; row order is not kept.

Genes (10): ALOX15 UGT1A1 ACTB CD36 AADAC FASN FFAR4 FFAR1 ELOVL5 LDLR
Column: 12964_2025_2217_MOESM1_ESM.docx-2-Primer

Paper: PMC12057054
